Gene lists read by software from the paper's tables and supplementary files (Rummagene). Names were converted to human gene symbols, whatever the organism studied; row order is not kept.

Genes (7): RPS24, RPS17, RPL11, RPS19, RPL35A, SBDS, RPL5
Column: v1.xml-Table_1-Genes

Paper: PMC11292738
